Source: Rummagene, which extracts columns of genes from supplementary tables. Genes are given as human symbols even where the study used another organism, and not in the table's order.

Genes (119): AVP AVPR1B ASIC2 ADRB3 PADI1 BMPR2 RAB3IL1 ADRA2C CASR ACTA2 BCL6B ACE F2R CHGA CRP KCNMB2 HNF4A INSRR HTR5A FGG AVPR2 APLN HTR2B XPNPEP2 AMHR2 VIPR2 SCN2B HTR7 FCN3 ADRA2A REM1 RAP1GDS1 AGT DBH BBS2 HTR1D EGFR HRH1 INS TBX5 SLC8A1 EBF2 EDN1 P2RX1 ROBO4 ARHGAP42 CAV1 KCNMB4 CHRM3 LZTS1 SMTNL1 CHRD SLC6A4 PER2 EDNRA HRH2 ATP1A2 AKT1 STAB2 PTAFR HTR2A KCNA5 CAV3 COMP ADM PCDH12 DOCK4 OXTR C8A HEYL FGB HTR1B ACE2 DRD5 TRPM4 RHOA ADRA1A HSPB7 HPSE2 AVPR1A EDN3 KCNJ5 JPH2 LEP GLP1R BMP8A MKKS KEL ADRA1B NXPH3 FGA GPR4 GJA5 RHO NPR1 LDB3 TACR1 WDR35 PIK3C2A ECE1 FGF23 HMGCR FOXL1 BDKRB2 ADORA1 TBXA2R ARHGEF15 EDNRB MYBPC3 ADRA2B NTRK3 CD209 HTR4 PTGS2 SCTR MASP1 SVEP1 CD38 CAMK2A
Column: Table_2.xlsx-NFGM-Supplementary_table_2_functional_gene_modules_that_negatively_regulate_blood_vessel_diameter
Caption: were collected from QuickGO: a web-based tool for GO searching (http://seek.princeton.edu/) (Zhu et al., **2**)  Click here for additional data file

Genes (59): HSD11B1 CCN4 NLRP3 BTNL3 HEYL ITGA1 MYO7A NOTCH4 RASL12 PAPPA DOCK4 GFRA2 MSR1 APLNR SOX17 STARD8 KCNJ15 FCN3 ADORA1 MTNR1B MYCT1 ARHGEF15 ALOX12 PDE2A EGFR ROBO4 KNG1 APOE VIP PRKG1 MASP1 LAMA4 ADRB1 SLC6A12 SLIT3 LILRB3 SCPEP1 MPZ CIDEA CPS1 BMPR2 NOS1 ALOX15B FNDC4 GJA4 BDKRB1 FPR1 CASR SIGLEC7 CALCA PLA2G5 ADRB3 COL5A3 SOCS3 DPYS ACVRL1 UCN LILRB5 AGTR2
Column: Table_4.xlsx-Artemisinin-Supplementary_table_4_the_regulated_genes_in_PFGM_and_NFGM_for_ferulic_acid_borneol_daidzin_magnolol_chenodeoxycholic_acid_and_artemisinin
Caption: the leading-edge subset of the enrichment analysis (see Materials and Methods). As shown in **Supplementary Table 4**  Click here for additional data file

Genes (43): GPR4 COMP INS KCNJ5 ADRA1A DBH EBF2 PTGS2 NPR1 MYBPC3 ADRA1B SLC6A4 ECE1 CD209 HTR2A FOXL1 HPSE2 ADRA2A CRP SVEP1 HTR5A HTR2B TACR1 AKT1 TRPM4 AVPR1A KCNMB2 BMP8A HTR1D EDNRB ADRA2B INSRR ASIC2 AVP ACE2 PCDH12 LZTS1 KCNA5 BDKRB2 RHO HSPB7 STAB2 KEL
Column: Table_4.xlsx-Artemisinin-Unnamed_1
Caption: the leading-edge subset of the enrichment analysis (see Materials and Methods). As shown in **Supplementary Table 4**  Click here for additional data file

Genes (59): VIP NOS1 BTNL3 ITGA1 CSF3 AGT NPR1 BMPR2 NLRP3 DOCK5 BDKRB2 CCL11 ADRA1A INS LYVE1 C1QTNF1 CCN4 SLCO2B1 FAM107A RAB3IL1 HYAL1 ADRB1 PRKG1 FOLR2 HAS1 PDGFB COL5A3 ROBO4 CMKLR1 HS3ST2 ARHGEF15 NRP2 MPZ HSD11B1 MARCO SOX17 GPD1 PTPRM NOS3 PRELP SOCS3 STARD8 CD209 EGFR ACVRL1 PLA2G5 RASL12 ADRB3 ADM FGF1 KCNMB1 LAMA4 ADAMTS2 SIGLEC7 MASP1 HSPB6 SLC6A12 DPYS SVEP1
Column: Table_4.xlsx-Borneol-Genes_in_PFGM
Caption: the leading-edge subset of the enrichment analysis (see Materials and Methods). As shown in **Supplementary Table 4**  Click here for additional data file

Genes (49): PTGS2 LEP EBF2 CD38 ADORA1 PTAFR PCDH12 HTR7 PADI1 STAB2 KEL ECE1 AMHR2 HTR5A LZTS1 RHO TBX5 HRH1 COMP HTR4 NXPH3 CAV3 HTR2A GPR4 DRD5 XPNPEP2 KCNA5 CHRD CHRM3 LDB3 AVP MYBPC3 EDNRB SLC8A1 FOXL1 TACR1 HTR2B ADRA2A SLC6A4 DBH AVPR2 OXTR KCNJ5 AKT1 BMP8A CASR HSPB7 ASIC2 SCN2B
Column: Table_4.xlsx-Borneol-Genes_in_NFGM
Caption: the leading-edge subset of the enrichment analysis (see Materials and Methods). As shown in **Supplementary Table 4**  Click here for additional data file

Genes (59): ADRB3 ARHGEF15 CASR EDNRB MASP1 MPZ SLC11A1 C8B COL5A3 DPYS LILRB3 ADM FNDC4 CCN4 RAB3IL1 C1QTNF1 CLEC1A VIP KCNMA1 MTNR1B NLRP3 CLDN11 KCNJ5 SOD3 NOS1 PAPPA HS3ST2 PRELP FGF1 ALOX15B FOLR2 KNG1 ACSM5 CMKLR1 NPR1 MYBPH EBF2 HYAL1 KCNJ15 PLA2G5 PRKG1 GJA4 NRP2 SIGLEC7 HSPB6 BMPR2 BDKRB1 SOX17 EGFR ADRA1A ADRB2 KCNMB1 SLIT3 FAM107A F2RL1 PDE2A FPR1 SLC6A12 CSF1
Column: Table_4.xlsx-Chenodeoxycholic_acid-Genes_in_PFGM
Caption: the leading-edge subset of the enrichment analysis (see Materials and Methods). As shown in **Supplementary Table 4**  Click here for additional data file

Genes (44): CAV3 ECE1 ROBO4 LEP AMHR2 CHRM3 HTR5A SCTR HPSE2 COMP TBX5 STAB2 FCN3 NTRK3 CHRD KEL KCNA5 SVEP1 SLC8A1 ADORA1 CD209 FGF23 PTGS2 XPNPEP2 GJA5 GPR4 TACR1 AKT1 HTR2B HEYL RHO INS TRPM4 CAMK2A BMP8A EDN3 FGG VIPR2 ACTA2 HTR7 SCN2B DBH CD38 MYBPC3
Column: Table_4.xlsx-Chenodeoxycholic_acid-Genes_in_NFGM
Caption: the leading-edge subset of the enrichment analysis (see Materials and Methods). As shown in **Supplementary Table 4**  Click here for additional data file

Genes (50): CASR SIGLEC7 C8B DOCK5 HEYL CSF1 PLA2G5 CCN4 MMP19 GJA4 NPPC LBP ADRB1 CLEC1A KNG1 RGS2 HS3ST2 NLRP3 MASP1 COL5A3 RASL12 STARD8 DPYS ADRA1A MPZ CIDEA APOE LILRB5 GPR4 HSD11B1 ADAMTS2 LILRB3 CIDEC VIP NOS3 KCNJ5 BDKRB2 PRKG1 GJA5 GPD1 EBF2 LYVE1 HAS1 EGFR KCNMA1 ITGA1 SLIT3 TACR1 SLC11A1 SOX17
Column: Table_4.xlsx-Daidzin-Genes_in_PFGM
Caption: the leading-edge subset of the enrichment analysis (see Materials and Methods). As shown in **Supplementary Table 4**  Click here for additional data file

Genes (39): BMPR2 XPNPEP2 CAV3 HTR1D LEP AVPR1A SVEP1 ADRB3 ARHGEF15 ADORA1 HTR4 PTGS2 ADM COMP SLC6A4 KCNA5 EDN1 OXTR ASIC2 CAV1 ADRA1B ROBO4 HTR5A AVPR1B C8A PTAFR HTR2A ATP1A2 MYBPC3 HNF4A CD209 ACE2 P2RX1 FGB FGA HTR2B DOCK4 LZTS1 CHRD
Column: Table_4.xlsx-Daidzin-Genes_in_NFGM
Caption: the leading-edge subset of the enrichment analysis (see Materials and Methods). As shown in **Supplementary Table 4**  Click here for additional data file

Genes (67): MPZ ALOX12 TACR1 APOE ARHGEF15 DPYS SLCO2B1 CSF3 MYCT1 SLC11A1 EPHX2 EGFR F2RL1 SCN1B CCL11 HEYL ADRA1A LBP KNG1 RGS2 SCPEP1 ALOX15B AGT NOS3 FGF1 HAS1 MASP1 GPD1 SIGLEC7 RAB3IL1 SLIT3 FNDC4 DOCK4 ACSM5 ADRB3 GJA4 LAMA4 ADCYAP1 CIDEA SLCO2A1 MSR1 ITGA1 SOX17 TEK HSPB6 PLA2G6 CALCA ADM COL5A3 C1QTNF1 PLA2G5 NRP2 LILRB3 STARD8 JPH2 EDNRB FPR1 BTNL3 RASL12 KCNMB1 HS3ST2 MARCO VIP CCN4 FCN3 LYVE1 CLDN11
Column: Table_4.xlsx-Ferulic_acid-Genes_in_PFGM
Caption: the leading-edge subset of the enrichment analysis (see Materials and Methods). As shown in **Supplementary Table 4**  Click here for additional data file

Genes (52): PER2 FGF23 EDN3 CHRM3 MKKS SCN2B ADRA2A HNF4A AVPR1B CASR LEP C8A HTR7 CAV3 NPR1 BMPR2 CD38 SLC6A4 HPSE2 INS MYBPC3 KCNA5 HTR1D EBF2 LDB3 GJA5 KEL BMP8A CHRD P2RX1 PCDH12 HTR2B XPNPEP2 AVPR1A PTAFR HRH2 KCNJ5 ADRA2B GPR4 ADRA1B FGB COMP AKT1 SVEP1 HTR2A PADI1 KCNMB2 ATP1A2 DBH PTGS2 AMHR2 CD209
Column: Table_4.xlsx-Ferulic_acid-Genes_in_NFGM
Caption: the leading-edge subset of the enrichment analysis (see Materials and Methods). As shown in **Supplementary Table 4**  Click here for additional data file

Genes (58): PDGFB ACVRL1 ACSM5 NPPC LAMA4 ADRB1 PDE1B PLA2G5 LRRC32 SOX17 ITGA1 LILRB3 CASR HMOX1 PAPPA ALOX12 GPX1 GJA4 HSPB6 AGTR2 PDE2A NOS3 EBF2 CLEC1A NOS1 SIGLEC7 KCNMB1 ADCYAP1 MMP19 MASP1 HYAL1 ARHGEF15 EDNRB DOCK5 LYVE1 CCN4 ROBO4 BEST1 RGS2 KCNJ5 VIP SLCO2B1 HEYL XPNPEP2 INS CLDN11 CCL13 HSD11B1 HS3ST2 KCNMA1 HIGD1B TACR1 NRG1 CD209 CIDEA SOD3 ADRB3 NLRP3
Column: Table_4.xlsx-Magnolol-Genes_in_PFGM
Caption: the leading-edge subset of the enrichment analysis (see Materials and Methods). As shown in **Supplementary Table 4**  Click here for additional data file

Genes (44): SLC8A1 GLP1R P2RX1 FGG AKT1 HEYL LZTS1 MASP1 HRH2 KCNJ5 FGB HTR1B PER2 NTRK3 HRH1 ADRA2B CHGA ARHGEF15 ADRB3 HTR5A TACR1 ROBO4 EDN3 XPNPEP2 TBX5 ADRA1B CAMK2A INS KCNA5 HTR1D DRD5 HNF4A CD209 EBF2 F2R HTR4 ACE2 ACE SCN2B PADI1 CRP TRPM4 CASR EDNRB
Column: Table_4.xlsx-Magnolol-Genes_in_NFGM
Caption: the leading-edge subset of the enrichment analysis (see Materials and Methods). As shown in **Supplementary Table 4**  Click here for additional data file

Genes (163): SOD3 PTPRM GPD1 SLIT3 JPH2 MTNR1B MARCO LBP SOD1 ADRB2 MSR1 DPYS CCL13 FAM107A MYBPH CIDEA ACVRL1 TACR1 PLA2G5 ACSM5 AGT BTNL3 SIGLEC9 KNG1 MKKS FPR1 LYVE1 KCNJ15 ECSCR SLC11A1 NPR1 GPX1 CALCA DRD1 UCN ADRB1 GALNT15 RASL12 GPR4 ARHGAP42 PDE1B LILRB5 CPS1 BDKRB1 HS3ST2 PRELP SOX17 CSF3 FNDC4 BBS2 STARD8 ADRB3 STAB2 MYCT1 AQP9 APLN MASP1 ALOX15B NOS1 ADGRF5 HAS1 EPHX2 HSPB6 HMOX1 PDGFB C8B LILRB3 NRP2 LEP PAPPA CD209 ADCYAP1 ADCY4 BMPR2 ARHGEF15 GJA4 CSF1 PLA2G6 CASR NLRP3 HEYL ANGPTL4 EGFR HIGD1B ROBO4 BDKRB2 TREM1 VIP SIGLEC7 SOCS3 ADM FCN3 ATG5 NOS3 TEK EDNRB SLC6A12 ADORA2A PDE2A NPPC KCNJ10 DYSF PCDH12 PRKG1 LRRC32 KCNJ5 FGF1 SDS NRG1 GJA5 MYO7A CMKLR1 ADAMTS2 CCL11 KCNMB1 APOE HYAL1 DOCK5 CIDEC MMP19 AGTR2 ADRA1A APLNR LAMA4 COL5A3 ALOX12 CLEC1A GFRA2 ITGA1 RAB3IL1 FOLR2 GCH1 CLEC14A HSPB7 PLOD3 INS SOD2 XPNPEP2 ADH1A ADORA2B DLL4 EBF2 NOTCH4 SLCO2A1 SVEP1 PTAFR ADORA1 SLCO2B1 PPARD CCN4 BCL6B SNAI1 KCNMA1 SCN1B DOCK4 C1QTNF1 CLDN11 HSD11B1 MPZ SCPEP1 BEST1 F2RL1 RGS2
Column: Table_1.xlsx-PFGM-Supplementary_table_1_functional_gene_modules_that_positively_regulate_blood_vessel_diameter
Caption: gene sets were removed, and the rest genes composed PFGM and NFGM, respectively ( **Supplementary Tables 1**)  Click here for additional data file

Paper: PMC6783510
